Paper: PMC4184961
Source: Rummagene, which extracts columns of genes from supplementary tables. Genes are given as human symbols even where the study used another organism, and not in the table's order.

Column: nihms601972.pdf-0-Official_gene_symbol
Genes (15): ANGPTL4, CCL5, CXCL12, CXCL14, IHH, IL11, LOXL1, LOXL3, SHH, SPP1, VCAN, VEGFA, VEGFB, VEGFC, VEGFD
